Paper: PMC12063400
Gene lists read by software from the paper's tables and supplementary files (Rummagene). Names were converted to human gene symbols, whatever the organism studied; row order is not kept.

Column: 12876_2025_3951_MOESM6_ESM.docx-0-Part_A_Ferroptosis-related_genes_obtained_from_FerrDb
Genes (240): MAPK9, PIK3CA, ATG7, SLC2A12, TFAP2C, HMGB1, AKR1C2, MAP1LC3A, ASNS, NCF2, SRXN1, ATG4D, IDH1, GPX2, EGLN2, PANX1, TFRC, RIPK1, NF2, MAPK3, BID, YWHAE, ALOX15B, JDP2, TF, GLS2, SLC2A14, IL6, LURAP1L, HSD17B11, MAP3K5, GDF15, CARS1, EPAS1, CEBPG, ALOX12B, SLC1A4, SNX4, HERPUD1, GABPB1, VLDLR, PRKAA2, TFR2, SCD, ISCU, HSF1, CAPG, BRD4, MAPK14, KRAS, MAFG, NNMT, SLC40A1, ATG5, ZFP36, SLC7A5, EMC2, ATM, PSAT1, SLC3A2, KLHL24, HAVCR1, SLC2A6, SLC7A11, NFE2L2, BAP1, GABARAPL1, ULK2, LPCAT3, OXSR1, CS, PLIN4, TSC22D3, STAT3, TNFAIP3, CXCL2, FBXW7, NOX3, SAT1, LAMP2, HBA1, HIC1, RGS4, MT3, DRD5, ATF3, NOS2, TMBIM4, ZFP69B, TXNRD1, SOCS1, DPP4, SCP2, TUBE1, ATG16L1, SESN2, FTMT, NRAS, ACSF2, SRC, ATP6V1G2, AGPAT3, PLIN2, GCH1, WIPI1, OTUB1, VDAC2, MAPK8, CBS, HRAS, SIRT1, GOT1, DUOX1, ACSL3, NOX1, MAPK1, CDKN1A, ENPP2, MTDH, RPL8, DDIT4, BECN1, ULK1, ALB, AKR1C1, HILPDA, VEGFA, CAV1, CISD2, FLT3, CISD1, DUSP1, ALOX15, CA9, PTGS2, BACH1, MTOR, PRDX1, DDIT3, MUC1, AIFM2, AKR1C3, BNIP3, GPT2, EIF2AK4, CYBB, PGD, HNF4A, SELENOS, ALOX12, SLC2A3, ANGPTL7, PRDX6, IREB2, FH, TGFBR1, HAMP, YY1AP1, PCK2, NOX5, SP1, TP63, ARRDC3, NFS1, G6PD, SETD1B, DUOX2, CDO1, ACVR1B, MIOX, PEBP1, PROM2, SQSTM1, ATF4, ACO1, SLC38A1, CHAC1, DRD4, NQO1, PML, WIPI2, LPIN1, STMN1, TP53, ATP5MC3, SLC2A8, CD44, TXNIP, AURKA, FTL, GCLC, BMAL1, RRM2, RELA, ATG13, ELAVL1, ZNF419, ATG3, SLC1A5, TLR4, HSPA5, ZEB1, ACSL4, GABARAPL2, HMOX1, HELLS, XBP1, JUN, ANO6, HSPB1, GPX4, FADS2, NCOA4, IFNG, LONP1, IL33, PHKG2, ALOXE3, DNAJB6, KEAP1, NGB, FANCD2, MYB, SLC2A1, CHMP6, CDKN2A, STEAP3, MT1G, FTH1, PRKAA1, ABCC1, TRIB3, UBC, CHMP5, ALOX5, HIF1A, EIF2S1, EGFR, NOX4, RB1
